Paper: PMC7505984
Gene lists read by software from the paper's tables and supplementary files (Rummagene). Names were converted to human gene symbols, whatever the organism studied; row order is not kept.

Column: 41467_2020_18411_MOESM10_ESM.xlsx-Suppl_data_7_NORS_RNA_pulldown-Name
Caption: MS2 RNA hairpins39. We collected complexes binding to MS2-lincNORS or control MS2 RNA in MCF**7**  Supplementary Data 7
Genes (692): AARS1, AATF, ABCF2, ACIN1, ACLY, ACTBL2, ACTL6B, ACTN1, ACTN4, ACTR2, ADAR, ADNP, AHCTF1, AHCY, AHNAK, AHSA1, AIFM1, AIP, ALDH18A1, ALDOA, ALOX15, ALYREF, ANK3, ANKRD13C, ANP32E, AP1M2, AP2A1, AP2M1, AP3B1, API5, APOA5, ARCN1, ARF6, ARHGAP35, ARPC1B, ARPC5, ASH1L, ATAD2, ATP2A1, ATP5F1A, ATP5F1B, ATP5PO, ATP6V1E1, ATXN7L1, BAIAP2, BAZ1B, BCL9, BCLAF1, BDP1, BTF3, CACYBP, CAND1, CANX, CAPRIN1, CAPZB, CBX1, CBX3, CBX5, CCAR1, CCAR2, CCDC146, CCDC154, CCDC30, CCT2, CCT3, CCT4, CCT6B, CCT7, CCT8, CDC5L, CDK1, CDK11B, CDK5, CDV3, CENPF, CFAP206, CFL1, CGGBP1, CGN, CHD1, CHD4, CHRAC1, CKAP4, CKAP5, CLIC1, CLPX, CLTC, CNOT3, CNP, CNTRL, COL1A1, COMMD3, COPA, COPB1, COPG1, CORO1C, COX6C, CPNE3, CPSF1, CPSF4, CPSF6, CRABP2, CRIP2, CRKL, CSDE1, CSRP1, CSTA, CSTB, CSTF2, CTBP1, CTNNA1, CTPS1, CTTN, CUL3, CUX1, CYP4F2, DARS1, DCTN2, DDB1, DDB2, DDOST, DDR2, DDX1, DDX17, DDX19B, DDX24, DDX27, DDX39B, DDX3X, DDX42, DDX46, DDX5, DDX60L, DECR1, DEK, DEPDC1B, DHX15, DHX38, DHX9, DLD, DNAJA1, DNAJC2, DNAJC9, DRG1, DTX3L, DYNC1H1, DYNC1LI1, EEA1, EEF1B2, EEF2, EFR3B, EFTUD2, EIF2A, EIF2AK2, EIF3B, EIF3C, EIF3E, EIF3F, EIF3I, EIF3L, EIF4A1, EIF4A3, EIF4E, EIF4ENIF1, EIF4H, EIF5, ELAVL1, EMC1, ENO1, EPRS1, EPS8, ERH, ESD, ESRP1, ESYT2, ETF1, EVC2, EVPL, EXOSC10, EXOSC9, EZR, F8, FAM50A, FARSA, FASN, FAU, FEN1, FKBP4, FLNA, FLNB, FLNC, FNTA, FOLH1, FTSJ3, FUBP1, FUBP3, G3BP1, G3BP2, GAN, GAPDH, GATA3, GATAD2A, GATAD2B, GBE1, GCN1, GFM1, GIPC1, GLYR1, GNAO1, GNL3, GOLGA1, GOLGB1, GPI, GRHL2, GRM4, GSN, GSS, GTF2I, GTF3C4, GYS2, H1-0, H1-10, HADHB, HCFC1, HDLBP, HEATR4, HELZ2, HIVEP3, HLTF, HMGB1, HMGB3, HNRNPA0, HNRNPA1, HNRNPA3, HNRNPAB, HNRNPC, HNRNPCL2, HNRNPDL, HNRNPF, HNRNPH1, HNRNPH2, HNRNPH3, HNRNPK, HNRNPL, HNRNPM, HNRNPUL1, HP1BP3, HSD17B4, HSP90AA1, HSP90AB1, HSPA1A, HSPA8, HSPA9, HSPB1, HSPD1, HSPE1, IARS1, IFIT1, IFIT2, IFIT3, IK, ILF2, ILF3, IMMT, IQGAP1, ISG15, ISOC1, ITGA3, IWS1, KANSL1L, KCMF1, KDM1A, KDM1B, KHDRBS1, KHSRP, KIAA1549, KIF14, KIF22, KIF5B, KRT12, KRT222, KRT77, KRT8, LAP3, LARP4B, LDHA, LEMD3, LIMA1, LLGL2, LMNB1, LMNB2, LPA, LPP, LRRC59, LRRFIP2, LSG1, LSM2, LUC7L, LUC7L2, LXN, MACROH2A1, MACROH2A2, MAP3K15, MAP4, MATR3, MBD5, MCF2, MCM2, MCM5, MCM7, MCTS1, MDH2, MED17, METTL26, MGA, MIDEAS, MKI67, MORC2, MOV10, MRPL12, MRPL13, MRPS31, MRPS7, MSH2, MTA1, MTDH, MTHFD1, MVK, MX1, MYD88, MYEF2, MYH10, MYH14, MYH15, MYL12A, MYO1B, MYO1D, MYO1E, MYO6, NAP1L4, NAPA, NAPG, NCBP3, NEMP2, NGDN, NHERF1, NIN, NIPBL, NMD3, NME1, NMT1, NOMO1, NOP10, NOP56, NOP58, NPAS1, NPM1, NUCLEOLIN, NUDT21, NUFIP2, NUMA1, NUP153, NUP210, NUP214, NUP93, NUTF2, NXNL2, OAS2, OAS3, OGDH, OGT, P4HB, PABPC1, PABPC4, PAF1, PAICS, PAK3, PAM16, PARD3, PARP1, PCNA, PCNT, PCYT1A, PDE4DIP, PDIA3, PDIA4, PDIA6, PDS5B, PDZD2, PELP1, PES1, PFKP, PFN1, PGD, PGK1, PHB1, PHB2, PHC2, PHF14, PHGDH, PHOX2A, PHPT1, PIP4K2A, PKM, PKP3, PLEKHF2, PNN, POGZ, POLDIP3, POLE, POLR2A, POP1, PPIB, PPID, PPL, PPME1, PPP1R10, PPP2R2A, PPP6C, PPRC1, PRDX1, PRDX5, PRDX6, PRKAR1B, PRKDC, PRPF19, PRPF31, PRPF4, PRPF40A, PRPF6, PRPF8, PRSS1, PSMA8, PSMC4, PSMD10, PSMD11, PTBP1, PUF60, PYCR1, PYCR3, PYGM, RAB5A, RAB6B, RAB7A, RAB8B, RABGAP1, RACK1, RAD21, RAD23B, RAE1, RAI1, RALY, RAN, RANBP2, RANGAP1, RAP1B, RARS1, RBBP7, RBM14, RBM15, RBM17, RBM39, RBM42, RBM8A, RBMX, RCOR1, RDX, RFC1, RICTOR, RIF1, RIPK1, RIPK2, RNF20, RNPS1, RPL10, RPL10A, RPL11, RPL12, RPL13, RPL13A, RPL14, RPL15, RPL17, RPL18A, RPL22, RPL23, RPL23A, RPL24, RPL26L1, RPL27, RPL27A, RPL28, RPL29, RPL3, RPL30, RPL31, RPL32, RPL34, RPL35, RPL37A, RPL38, RPL4, RPL6, RPL7, RPL7A, RPL8, RPL9, RPLP1, RPLP2, RPN1, RPP30, RPS10, RPS11, RPS12, RPS13, RPS14, RPS15A, RPS16, RPS18, RPS19, RPS2, RPS20, RPS23, RPS24, RPS25, RPS26, RPS27, RPS29, RPS3, RPS3A, RPS6, RPS7, RPS8, RPSA, RRBP1, RRP15, RTCB, RTF1, RTF2, RTRAF, RUBCN, RUVBL1, RUVBL2, S100A8, SAMHD1, SAP18, SAP30BP, SART1, SCUBE1, SCYL1, SEC31A, SET, SF3A1, SF3A3, SF3B2, SF3B3, SFSWAP, SHROOM2, SHTN1, SIDT2, SKIC8, SLC22A4, SLC25A1, SLC25A13, SLC39A10, SLTM, SMARCA2, SMARCA5, SMARCC2, SMC1A, SMC2, SMC3, SMC4, SMCHD1, SMN1, SMNDC1, SMU1, SND1, SNRNP200, SNRNP27, SNRPA, SNRPA1, SNRPC, SNRPD1, SNRPD3, SNRPE, SNRPN, SNW1, SNX2, SPCS3, SPTBN1, SRGAP2, SRP72, SRP9, SRRM2, SRSF1, SRSF2, SRSF3, SSRP1, STAM2, STAT1, STAU1, STIP1, STMN1, STRAP, STRN4, SUB1, SUMO2, SUPT16H, SUPT5H, SUZ12, SYNCRIP, TAF15, TAOK3, TBL1XR1, TCP1, TECR, TEX30, TFAP2A, THRAP3, TIAL1, TJP1, TJP2, TJP3, TKT, TLN1, TMC1, TMOD3, TMSB4X, TOP1, TOP2A, TOP2B, TP53BP1, TP53BP2, TPD52, TPD52L1, TPR, TPX2, TRA2B, TRIM25, TRIM28, TRIM33, TRIP12, TRIP6, TRIR, TRMT10C, TSLIG3A, TSR1, TST, TTN, TUBB, TUBB2A, TUBB3, TUBB6, TUBB8, TUFM, TUT4, U2AF2, UBAP2L, UBC, UGDH, UNC45A, UPF1, USP10, UTP18, VBP1, VDAC2, VRK1, VSTM2B, WAC, WARS1, WBP11, WDHD1, WDR1, WDR5, WIZ, WRN, XRCC5, XRCC6, XRN1, YBX3, YTHDF1, YWHAB, YWHAE, YWHAZ, ZC3H11A, ZC3H18, ZC3HAV1, ZC3HC1, ZFR, ZFYVE16, ZNF592
